Source: Rummagene, which extracts columns of genes from supplementary tables. Genes are given as human symbols even where the study used another organism, and not in the table's order.

Genes (6): PTPRC, CD8A, CD34, CD4, CD5, CR2
Column: fvets-08-663656.nxml--Unnamed_0
Caption: CD3, CD79acy, and CD11a within the same tube such as in the lymphoma cases (**Table 2**)  Species specific and cross reactive monoclonal antibodies, showing clone, isotype, conjugated fluorochrome and reactivity used for flow cytometry in fine-needle aspirates of canine nodal lymphomasCD3CD4CD5CD8CD11aCD21CD79αcyCD45MHCIICD34Ki-67

Paper: PMC8276100
